Paper: PMC12652595
Source: Rummagene, which extracts columns of genes from supplementary tables. Genes are given as human symbols even where the study used another organism, and not in the table's order.

Column: ijms-26-11128.nxml-Table_1-Gene_Symbol
Genes (7): ANGPT2, ICAM1, POSTN, SELE, SPP1, VCAN, VEGFA
